Source: Rummagene, which extracts columns of genes from supplementary tables. Genes are given as human symbols even where the study used another organism, and not in the table's order.

Genes (63): FOXI1 HNF4A HNF1B TBXT NR2F1 FOXO3 NR4A2 FOXC1 HINFP IRF1 USF1 TFAP2A SOX9 CTCF RREB1 ESR2 HLF SPIB STAT1 REL MAX NR3C1 FOXF2 PPARG SPI1 FEV NFE2L2 NFYA INSM1 TEAD1 NFIL3 MEF2A HOXA5 NFATC2 PBX1 BRCA1 EBF1 RUNX1 TBP GABPA NKX3-1 JUN NFKB1 ELF5 HNF1A ELK4 E2F1 SRF SRY SP1 PLAG1 CREB1 NHLH1 IRF2 FOXD1 CEBPA FOXL1 RELA FOXA1 ELK1 ESR1 TP53 REST
Column: jciinsight-6-141760-s204.xlsx-table_s5-TF_symbol; jciinsight-6-141760-s203.xlsx-table_s4-TF_symbol
Caption: Supplemental Table 5

Paper: PMC8410025
